Gene lists read by software from the paper's tables and supplementary files (Rummagene). Names were converted to human gene symbols, whatever the organism studied; row order is not kept.

Genes (16): YTHDF1, ALKBH5, YTHDF2, VIRMA, HNRNPC, RBM15B, AFP, METTL3, YTHDF3, METTL14, FTO, METTL16, YTHDC1, WTAP, RBM15, HNRNPA2B1
Column: CPR-53-e12768-s008.docx-0-Clinicopathological_features
Caption: risk factors for survival in children with HB (Figure 3A, Additional file 5: Table **S5**)  Click here for additional data file

Paper: PMC7106953
